Paper: PMC11295574 (part 1 of 13)
Gene lists read by software from the paper's tables and supplementary files (Rummagene). Names were converted to human gene symbols, whatever the organism studied; row order is not kept.

Column: mmc3.xlsx-Table_S3-Unnamed_1
Genes (1255): A2ML1, AASS, ABCA1, ABCA13, ABCC4, ABCC9, ABCD3, ABHD15, ACAA2, ACACB, ACBD7, ACKR3, ACO2, ACOD1, ACOT1, ACOT2, ACOX2, ACSBG1, ACSM2A, ACSS1, ACSS3, ADAMTS6, ADAMTS9, ADCY8, ADD3, ADGRA3, ADGRG1, ADGRG2, ADGRV1, ADHFE1, ADORA2B, ADRB1, ADRB2, AGMO, AGR3, AGT, AGTRAP, AHCYL1, AHCYL2, AIF1L, AIFM3, AK3, AK4, AKAP12, ALDH1A1, ALDH1L1, ALDH7A1, AMER2, AMOT, AMZ2, ANGPT1, ANGPTL4, ANKDD1A, ANKFN1, ANKRD1, ANKRD9, ANOS1, ANTXR2, ANXA10, ANXA5, AOC3, APC, APCDD1, APCDD1L, APLN, APLNR, APOBEC2, APOE, AQP1, AQP4, AQP5, AQP6, AR, ARAP2, ARHGAP31, ARHGAP42, ARHGEF10L, ARHGEF26, ARHGEF4, ARHGEF40, ARHGEF6, ARIH1, ARL13A, ARL6IP1, ARPC4, ARRDC4, ARSD, ARSJ, ART4, ASAP3, ASB16, ASIC5, ATAD2, ATF7, ATOH8, ATP12A, ATP13A4, ATP13A5, ATP1A2, ATP1A4, ATP1B2, ATP1B3, ATP2C2, AURKB, AWAT1, AXL, AZIN1, B2M, B3GALNT2, B3GALT5, B3GAT2, B3GLCT, B3GNT9, BARD1, BAZ2B, BBOX1, BBS5, BCAN, BCHE, BCKDHB, BCL2L12, BCL6, BDH2, BEND7, BEST3, BIRC2, BIRC5, BLID, BLM, BMP4, BMP7, BMPR1A, BMPR1B, BOC, BORCS7, BRINP3, BTAF1, BTBD17, BTBD18, BTG2, BUB1, BUB1B, C10orf105, C1QL2, C1QL4, C1RL, C1orf198, C20orf173, C21orf58, C2orf72, C2orf76, C3orf70, C4orf17, C4orf33, C4orf51, C5, CACHD1, CACNB2, CALHM3, CAMK2G, CAPN2, CASP7, CASP9, CBS, CCDC14, CCDC160, CCDC8, CCDC80, CCDC88C, CCDC9B, CCL2, CCNB2, CCND2, CCNH, CCS, CD300E, CD302, CD38, CD44, CD5, CD63, CD81, CD82, CD9, CD99, CDC14A, CDC42EP4, CDCA2, CDCA7L, CDH20, CDH24, CDHR5, CDK1, CDK2AP1, CDKN2C, CDRT15, CEACAM4, CEBPD, CECR2, CELA2B, CENPF, CENPN, CENPU, CEP83, CEP85L, CERS1, CFAP210, CFAP47, CGA, CGNL1, CHD1, CHDH, CHMP4C, CHP2, CHPT1, CHST14, CHST4, CHST7, CHST9, CKAP2L, CKB, CKS1B, CLCC1, CLDN10, CLDN18, CLIC3, CLIC4, CLMB, CLRN1, CLU, CMTM3, CNFN, CNGA3, CNMD, CNN3, CNPY1, COG2, COL11A1, COL4A6, COMP, COQ10A, CPE, CPT1A, CPXM1, CRB1, CRB2, CREM, CRISPLD1, CRYGN, CSF1, CSGALNACT1, CSPG5, CSRNP1, CST3, CTBP2, CTDSP1, CTH, CTNNA2, CTNND2, CTRC, CTRL, CTSH, CTSO, CTSW, CXCL2, CXCL3, CXCL5, CYBA, CYP3A7, CYP4F11, CYP4F12, CYP4F3, CYP51A1, CYSTM1, DAAM2, DBI, DBX2, DCAF12L1, DCC, DCDC2B, DCLK2, DCUN1D3, DDAH1, DDIT4L, DDO, DDX3X, DDX60, DECR1, DENND2A, DGAT2L6, DHRS7C, DIAPH3, DIO2, DIPK1C, DISP3, DKKL1, DLG5, DLGAP5, DLL1, DLL3, DMRTA1, DMRTA2, DNAH11, DNAJC22, DNASE2, DOCK1, DOCK7, DOLK, DPF3, DPP10, DPY19L3, DRC10, DRC12, DSG1, DTHD1, DTL, DTNA, DTX3L, DUSP16, E2F2, E2F8, EAF2, ECHDC2, ECI1, EDDM13, EDNRB, EEPD1, EFEMP1, EFEMP2, EFHC2, EGFR, EIF2S3, ELN, ELOVL2, ELOVL5, ELP4, EMD, EME1, EMID1, EMILIN1, EMILIN3, EML3, EMX2, ENHO, ENKUR, ENO1, ENO3, ENTPD2, ENTREP1, EPAS1, EPCIP, EPHA2, EPHB4, EPM2A, EPS8L3, ERAP2, ERBB2, ERVH48-1, ESPL1, ETV1, EVC, EVC2, EYA2, EZR, F2R, F3, FABP12, FABP5, FADS2, FAM107A, FAM111A, FAM111B, FAM151A, FAM167A, FAM171A1, FAM180B, FAM181A, FAM181B, FAM184A, FAM90A1, FAT1, FAT3, FBXL7, FBXO5, FERMT2, FGF1, FGF2, FGFBP3, FGFR2, FGFR3, FGFRL1, FIBIN, FIGN, FJX1, FKBP10, FMO2, FOLR1, FOS, FOXG1, FOXJ1, FOXM1, FOXN3, FOXO1, FRMPD2, FST, FSTL1, FUT2, FUT9, FXYD2, FYB2, FYN, FZD1, FZD2, FZD8, G6PC1, GADD45B, GALM, GALNT10, GALNT16, GALNT3, GALR1, GAN, GAREM2, GAS1, GASK1A, GATA1, GATM, GBP1, GBP7, GCDH, GCSH, GDPD2, GEM, GET4, GFAP, GFPT2, GINS2, GINS3, GJA1, GJB2, GLCCI1, GLDC, GLI1, GLI2, GLI3, GLIPR1L1, GLIPR2, GLIS3, GLUD1, GLUD2, GLUL, GMNN, GNB4, GNG12, GNG5, GOLGA8O, GOLIM4, GORASP1, GP1BA, GPAM, GPC4, GPC5, GPC6, GPM6A, GPM6B, GPR137B, GPR37L1, GPR82, GPR87, GPSM2, GPT, GPX8, GRAMD1C, GRAMD2A, GRAMD2B, GRHL3, GRHPR, GRID2, GRIK4, GRTP1, GSDMC, GSDMD, GSTM2, GSTM4, GSTM5, GSTT2, GSTT2B, GSX1, GTSE1, GUCY2C, GZMA, H2AC20, H2AC21, H2AX, H2BC18, H2BC21, H3-3B, HAAO, HABP2, HAPLN1, HAPLN3, HAUS3, HEBP2, HEG1, HEPACAM, HEPN1, HES1, HES4, HES5, HES6, HEY1, HEY2, HJURP, HK2, HMG20B, HMGA2, HMGN5, HMHB1, HMMR, HNF4G, HOPX, HORMAD2, HOXB2, HPDL, HPR, HS3ST3A1, HSD17B6, HSDL2, HSPE1, HTRA1, HVCN1, ID1, ID2, ID3, ID4, IDH2, IDI1, IDI2, IDO1, IER2, IFFO2, IFI27L1, IFI44L, IFIH1, IFIT2, IFT70A, IFT70B, IGDCC3, IGDCC4, IGFBP2, IGFBP5, IGFN1, IGSF1, IGSF11, IGSF5, IL11RA, IL12A, IL13, IL17D, IL17RC, IL17RD, IL33, IL4, ILDR1, ILK, IMPA2, INHBB, INPPL1, INTS12, INTU, IRAG1, IRF1, ITGA6, ITGA7, ITGAV, ITGB4, ITGB8, ITM2B, ITM2C, ITPKB, ITPR2, ITPRIPL1, IZUMO4, JAK1, JDP2, JUN, JUNB, KANK1, KAT2B, KCNE5, KCNJ16, KCNJ8, KCNN3, KCTD1, KCTD15, KCTD6, KHNYN, KIF14, KIF18A, KIF1B, KIF20A, KIF23, KIF7, KLF15, KLHL21, KRT1, KRT15, LAMA1, LAMB2, LAP3, LAPTM4B, LATS2, LBHD1, LCAT, LDLRAD3, LFNG, LGI1, LGR6, LHFPL6, LHX2, LIFR, LIPG, LITAF, LIX1, LMO1, LOC400499, LOXL4, LPAR4, LPP, LRATD2, LRIG1, LRP10, LRP4, LRP5, LRR1, LRRC17, LRRC19, LRRC3B, LRRN1, LSAMP, LTBP1, LTBP3, LUZP2, LY9, LYPD1, MAFF, MAML2, MAOA, MAP3K1, MAP7D3, MARVELD1, MASP1, MCC, MDFI, MDFIC, MEGF10, MEIS1, MEIS2, METRN, METRNL, MFAP3L, MFGE8, MFHAS1, MGME1, MGST1, MINDY4B, MKI67, MLC1, MMD2, MMP14, MMP15, MMP2, MMS22L, MNX1, MOV10, MPPED2, MPST, MROH9, MSI1, MSI2, MSMP, MSRB1, MT2A, MTAP, MTARC2, MTFP1, MTNR1B, MTSS2, MXI1, MXRA8, MYO10, MYORG, NAA10, NAALADL2, NADK2, NAGLU, NANOGNB, NAV1, NCAN, NCAPG, NCKAP5, NDC80, NDEL1, NDP, NDRG2, NEDD1, NEDD4, NEIL3, NEK6, NFIA, NFIB, NFKB2, NHERF1, NHSL1, NID1, NINJ1, NIPSNAP2, NKAIN3, NKAIN4, NKX2-2, NLRC5, NMB, NMI, NOBOX, NOG, NOP9, NOTCH1, NOTCH2, NOVA1, NPAS3, NPHP3, NPL, NPNT, NR2E1, NR4A1, NR4A2, NR4A3, NRARP, NRXN1, NSUN7, NT5C, NT5E, NTM, NTN1, NTNG1, NTRK2, NTSR2, NUDT1, NUSAP1, NXPH3, NXT2, OARD1, OAT, ODAD2, OGFRL1, OLAH, OLIG1, OLIG2, OPHN1, OR52A1, OSBPL11, OSGIN2, OTX1, OTX2, OXER1, P2RY1, P2RY14, P3H4, PABIR3, PABPC1, PAICS, PALLD, PAMR1, PAPLN, PAQR4, PAQR6, PARD3, PARD3B, PARP14, PARP4, PARP9, PAX6, PAX8, PBK, PBXIP1, PCDHB8, PCSK5, PDE3A, PDE9A, PDGFD, PDGFRB, PDLIM3, PDLIM5, PDPN, PELI2, PER1, PEX11A, PFKFB3, PGCKA1, PGM1, PHF19, PHF21B, PHGDH, PHKA1, PHKG1, PHLPP1, PHOSPHO2, PHYHD1, PHYHIPL, PIF1, PIK3R3, PIPOX, PIRT, PITPNC1, PKMYT1, PKN3, PLA2G5, PLAAT4, PLAU, PLCD1, PLCE1, PLEKHA4, PLEKHG1, PLIN1, PLIN2, PLIN4, PLIN5, PLN, PLPP3, PLSCR4, PLTP, PLXNB1, PLXNB3, PM20D1, PMP2, PMP22, PNPLA8, PON1, PON2, POTEG, POU2AF3, POU3F2, POU3F4, POU4F1, POU5F1B, PPARA, PPARGC1A, PPFIA1, PPIC, PPP1R3C, PPP1R3D, PPP1R3G, PPP1R9A, PPP2R1B, PPP2R5A, PPP4R3A, PRDM16, PRDM5, PRDX6, PRKD1, PRKD3, PRKG1, PRMT9, PRODH, PRPH, PRR11, PRR15, PRRX1, PRSS35, PRSS54, PRTG, PSAT1, PSD2, PSENEN, PTAR1, PTCH1, PTCRA, PTN, PTPN13, PTPN14, PTPN7, PTPRA, PTPRZ1, PTTG1IP, PYGM, QKI, R3HDML, RAB13, RAB31, RAB34, RAB42, RAD51B, RAET1G, RAI14, RAMP1, RAMP3, RANBP2, RANBP3L, RARRES2, RASA3, RASGRP1, RASL12, RASSF4, RAVER2, RBM38, RBMS2, RBP2, RBPMS2, RCN1, RDH16, REEP4, REEP6, REST, RFTN2, RFX4, RFXANK, RGMA, RGPD2, RGS16, RGS20, RHBDF1, RHBDL3, RHBG, RHCG, RHEB, RHOBTB3, RHOC, RHOJ, RHOQ, RHPN1, RIBC1, RIPK2, RIT1, RLBP1, RNF113B, RNF122, RNF19A, RNF213, ROBO3, ROM1, ROPN1, ROPN1B, ROR1, RORA, RORB, RPE65, RREB1, RRM2, RRS1, RUFY4, S100A14, S100A16, S100A2, S1PR1, SALL2, SALL3, SAMD11, SAMD9L, SASH1, SATL1, SCARA3, SCLT1, SCRIB, SDC2, SDC3, SELENBP1, SELENOS, SELENOV, SELP, SEMA5A, SEMA5B, SEMA6A, SERPINA1, SERPINA12, SERPINB13, SERPINE2, SERPINE3, SERPINI2, SETD9, SEZ6L, SF1, SFRP2, SFXN5, SGO1, SH2B2, SH2D4A, SH3PXD2B, SH3RF1, SHOC1, SHROOM3, SI, SIK1, SIK2, SIX5, SKA1, SLC12A4, SLC13A5, SLC14A1, SLC15A2, SLC15A5, SLC16A6, SLC16A9, SLC19A2, SLC1A2, SLC1A3, SLC25A18, SLC25A33, SLC25A35, SLC25A43, SLC25A48, SLC28A2, SLC2A10, SLC30A2, SLC39A12, SLC3A2, SLC4A4, SLC51B, SLC5A9, SLC6A11, SLC6A9, SLC7A10, SLC7A11, SLCO1C1, SLITRK2, SMAD9, SMC4, SMIM10, SMO, SMOX, SMURF2, SNCAIP, SNTB1, SNX21, SNX33, SOAT1, SOCS1, SORBS1, SOX13, SOX2, SOX21, SOX3, SOX5, SOX9, SP5, SPARCL1, SPATA12, SPATA22, SPATA31G1, SPATA6, SPDYE1, SPDYE2, SPDYE2B, SPDYE3, SPINT4, SPR, SPRY1, SPRY2, SPSB4, SRI, SRPX, SRPX2, SSPN, ST3GAL4, ST6GAL2, STAT3, STEAP4, STIM2, STIMATE-MUSTN1, STK17A, STK17B, STK3, STK33, STMND1, STON2, STRIP2, STX19, SUCLG2, SULT1C4, SYAP1, SYCE2, SYNE2, SYNPO2L, SYPL1, SYTL4, TAB2, TAC4, TAOK3, TAPBPL, TBC1D10A, TBL1X, TBX5, TC2N, TCF7, TCF7L1, TCF7L2, TCIM, TCTN3, TEAD1, TEAD2, TEAD3, TECTB, TET1, TEX26, TFPI, TFRC, TGFB2, TGFB3, TGFBI, TGIF1, TGIF2, THAP9, THRSP, THSD1, TIMP1, TIMP3, TIMP4, TJP1, TLCD1, TLCD4, TLE1, TLE3, TLK1, TLR3, TMC1, TMED1, TMED10, TMED5, TMEM100, TMEM123, TMEM132A, TMEM14B, TMEM164, TMEM179B, TMEM184C, TMEM205, TMEM207, TMEM229A, TMEM238L, TMEM253, TMEM255A, TMEM256, TMEM37, TMEM51, TMEM72, TMPRSS5, TMT1A, TMT1B, TMX1, TNC, TNFRSF10B, TNFRSF11B, TNFRSF12A, TNFRSF19, TNFRSF1A, TNIK, TNS1, TOB1, TOB2, TOP2A, TP53, TP53BP2, TP53I3, TPPP2, TRAF3IP2, TRDMT1, TRIB2, TRIM47, TRIM56, TRIP10, TRMO, TROAP, TRPS1, TSC22D2, TSC22D4, TSHR, TSPAN12, TSPAN3, TSPAN33, TSPAN6, TST, TTC19, TTC23, TTC38, TTLL4, TTLL6, TTPA, TTYH1, UBA7, UBE2G2, ULBP3, UMOD, UNC5CL, VANGL1, VAV3, VCAM1, VCAN, VCX3B, VEGFB, VEGFC, VEPH1, VGLL4, VIM, VPS33A, VPS37B, VWA3B, VWCE, WDR49, WEE2, WFDC1, WNT7A, WNT9B, WSCD1, WWOX, WWTR1, XCR1, XRCC2, XRRA1, YAP1, YBX3, ZBTB20, ZBTB37, ZBTB42, ZDHHC12, ZEB1, ZFAND5, ZFAND6, ZFHX4, ZFP36L1, ZHX1, ZHX2, ZHX3, ZIC1, ZIC2, ZIC4, ZIC5, ZMIZ1, ZNF10, ZNF114, ZNF217, ZNF219, ZNF331, ZNF404, ZNF423, ZNF438, ZNF442, ZNF521, ZNF532, ZNF605, ZNF621, ZNF772, ZNF841, ZNF862, ZNRF3, ZSWIM6, ZSWIM7

Column: mmc3.xlsx-Table_S3-Unnamed_2
Genes (1221): AASS, ABCB4, ABCE1, ABHD15, ABHD4, ABTB2, ACAA2, ACAT2, ACOD1, ACOX2, ACSBG1, ACSL3, ACSS3, ACTL8, ACTN2, ADAM21, ADAM9, ADAMTS6, ADAMTS9, ADAMTSL4, ADGRG1, ADGRG3, ADGRG4, ADGRG6, ADGRV1, ADH6, ADIG, ADM, ADORA2B, AEBP1, AEN, AFP, AGO2, AGPAT5, AGR3, AGT, AGTRAP, AHCYL2, AIF1L, AK4, AKAP12, AKAP13, ALAS2, ALDH1L1, ALDH6A1, AMBN, AMER2, AMOT, ANGPTL2, ANGPTL8, ANKDD1A, ANKFN1, ANKRD37, ANKRD9, ANO6, ANOS1, ANP32E, ANXA10, ANXA2, ANXA5, AOC3, AP3B1, APC, APOBEC3H, APOC1, APOE, APOLD1, AQP10, AQP3, AQP4, AQP5, AR, ARAP2, ARC, ARHGAP11A, ARHGAP12, ARHGAP21, ARHGAP42, ARHGEF10L, ARHGEF26, ARHGEF3, ARHGEF35, ARHGEF39, ARHGEF40, ARHGEF5, ARHGEF6, ARID2, ARID5A, ARL2, ARR3, ARRDC3, ARSJ, ART5, ASAH2, ASF1B, ASPM, ATAD2, ATF3, ATF7-NPFF, ATP13A3, ATP13A4, ATP13A5, ATP1A4, ATP1B2, AURKA, AURKB, AURKC, AWAT1, AXL, B2M, B3GALNT2, B3GLCT, B3GNT8, BARD1, BCAN, BCKDHA, BCL2L12, BCL2L14, BCL3, BCL6, BDH2, BEND7, BHLHE40, BIRC2, BIRC5, BMP7, BMPR1A, BMPR1B, BNIP3, BNIP3L, BOC, BRCA2, BRIP1, BRWD3, BTAF1, BTBD17, BTG2, BTG3, BUB1, BUB1B, C11orf96, C18orf54, C1QL2, C1QTNF12, C1QTNF7, C1RL, C1orf198, C21orf58, C8orf74, C8orf88, CA12, CA9, CACHD1, CACNG1, CAMK2D, CAPG, CARD19, CARHSP1, CASQ1, CAST, CASTOR1, CATSPER3, CBLN3, CBS, CBX2, CCDC15, CCDC175, CCDC8, CCDC80, CCN1, CCNB1, CCNB2, CCND2, CCNG1, CCNL1, CD44, CD58, CD59, CD63, CD81, CD82, CD9, CD99, CDC14A, CDC20, CDC25C, CDC42EP1, CDC45, CDCA2, CDCA3, CDCA5, CDCA7L, CDCA8, CDH15, CDK1, CDK2, CDK2AP1, CDKN1A, CDKN1B, CDKN2B, CDKN2C, CDYL, CEBPD, CEBPZ, CECR2, CELSR1, CENPE, CENPF, CENPI, CENPK, CENPM, CENPU, CEP152, CEP55, CEP83, CERS1, CFAP45, CFI, CHD1, CHD2, CHD7, CHEK2, CHMP4C, CHRDL1, CHST11, CHST14, CHST3, CHST4, CHST7, CHST9, CIB1, CIDEC, CIMIP1, CIMIP4, CITED1, CKAP2, CKAP2L, CKB, CKS1B, CKS2, CLCN6, CLDN10, CLEC12A, CLEC2B, CLEC2D, CLEC4A, CLIC4, CMKLR2, CMTM3, CNGA3, CNKSR3, CNN2, CNN3, CNPY2, CNTFR, COL11A1, COL22A1, COL4A1, COL4A2, COL4A6, COMP, CORO1C, COTL1, CPA5, CPXM1, CRB2, CREB5, CROT, CRY1, CRYBG2, CRYGB, CSPG4, CSPG5, CSRNP1, CST3, CTBP2, CTH, CTNNA1, CTNNAL1, CXCL2, CXCL3, CXCL5, CXCR4, CXCR5, CYP17A1, DBF4, DBI, DBX2, DCAF12L1, DCLK2, DCUN1D3, DDB2, DDIT3, DDIT4, DDTL, DDX3Y, DDX60, DEK, DENND5A, DEPDC1, DEPDC1B, DES, DGAT2L6, DGCR6, DHCR7, DHH, DIAPH3, DIO2, DIPK1C, DKK1, DKKL1, DLGAP5, DLL1, DLX4, DMRTA2, DMTF1, DNAJB1, DNASE2B, DNHD1, DOCK7, DOK5, DOT1L, DPF3, DPP4, DPPA4, DPY19L3, DRAM1, DRAXIN, DTL, DTNA, DTX3L, DYRK1A, E2F7, E2F8, ECI1, ECI2, ECT2, EDA2R, EDNRB, EEF1AKMT3, EEPD1, EFNA1, EFNB1, EGFR, EGR1, EGR2, EIF1AY, EIF2AK3, EIF4H, ELF4, ELK3, ELOVL5, ELSPBP1, EMC2, EMD, EME1, EMILIN3, EML4, EMP1, EMP3, EMX2, ENO1, EPCIP, EPHA2, EPHB4, ERBB2, ERV3-1, ESCO2, ETNK1, ETV1, EVA1B, EVC, EXO1, EZH2, EZR, F2R, F2RL1, F2RL2, F3, FABP5, FABP7, FADS2, FAM107A, FAM111A, FAM111B, FAM13A, FAM162A, FAM180B, FAM181B, FAM3C, FANCD2, FANCD2OS, FANCI, FAS, FAT1, FAXDC2, FBLN2, FBN2, FBXL5, FBXO5, FDFT1, FDPS, FDXR, FEM1C, FERMT2, FFAR2, FGFBP3, FGFR1, FGFR3, FGFRL1, FJX1, FKBP10, FKBP1C, FLNA, FLNC, FLVCR1, FNDC11, FNDC3B, FNDC8, FOS, FOSL1, FOXD4L1, FOXG1, FOXM1, FOXN4, FREM2, FST, FSTL1, FUT3, FUT6, FXYD6-FXYD2, FYB2, FYCO1, FYN, FZD2, FZD7, FZD8, G0S2, GAB4, GABARAPL2, GADD45A, GADD45B, GAL, GALK1, GAREM2, GAS1, GAST, GDF15, GDPD2, GEM, GFAP, GGT6, GINS2, GINS4, GJC1, GLDC, GLI1, GLI2, GLI3, GLIPR2, GLIS3, GLO1, GLUD1, GLUL, GLYATL3, GMNN, GNA12, GNG12, GNG5, GOSR2, GPCPD1, GPR18, GPSM2, GPX3, GPX8, GRB14, GRHL3, GRK1, GRTP1, GTSE1, H1-0, H1-10, H2AC20, H2AC21, H2AX, H2BC18, H2BC21, H3-3B, HABP4, HAPLN3, HAUS3, HBG1, HBG2, HBP1, HDGFL1, HEG1, HELB, HELLS, HELZ2, HEPN1, HERC5, HES1, HES4, HES5, HES7, HEY1, HEY2, HGF, HIF1A, HILPDA, HJURP, HK2, HMGA2, HMGB2, HMGCR, HMGCS1, HMMR, HNF1A, HOATZ, HOPX, HS3ST3A1, HS6ST2, HSD17B12, HSD17B7, HSP90AA1, HSPA2, HSPA5, HSPA6, HSPB1, ID1, ID2, ID4, IDI1, IER5, IER5L, IFFO2, IFITM3, IFNAR2-IL10RB, IFRD1, IFT70A, IGDCC4, IGF2BP2, IGF2BP3, IGFBP2, IGFBP4, IGFBP5, IL12A, IL17RD, IL33, ILK, IMPA2, ING1, INPPL1, INSIG1, INTU, IQGAP2, IQGAP3, IRAK2, IRF2BP2, IRF7, IRS2, IRX2, ISG15, ISG20, ITGA5, ITGA6, ITGA7, ITGAV, ITGB1, ITGB4, ITGB8, ITIH1, ITM2C, ITPRID2, ITPRIP, JAG1, JUN, JUNB, JUND, KAT2B, KCNE5, KCNF1, KCTD6, KDM3A, KDM6A, KDM7A, KHNYN, KIAA1958, KIF11, KIF14, KIF15, KIF18A, KIF18B, KIF20A, KIF20B, KIF23, KIF24, KIF2C, KIF4A, KIF5B, KLF10, KLHL13, KLRC2, KMT2C, KNL1, KPNA2, KRT10, KRT8, KRTAP5-7, LAMA1, LAMB2, LAMC1, LATS2, LDHA, LDLR, LDLRAD3, LEMD1, LFNG, LGALS3, LGR6, LHCGR, LHX2, LIF, LIFR, LILRA5, LIMD1, LIN28A, LIPG, LITAF, LIX1, LMNA, LMO2, LOC400499, LONRF3, LOX, LPIN3, LPP, LRATD2, LRIG1, LRIG3, LRP10, LRP4, LRP5, LRR1, LRRC10B, LRRC3B, LTBP1, LUM, LYN, MAD2L1, MAFF, MAGED2, MAGT1, MAP2K3, MAP3K1, MAP3K6, MAP7D3, MAPK1IP1L, MAPKAPK3, MASP1, MASTL, MBD3L1, MCL1, MCM10, MCM2, MDFI, MDFIC, MDK, MDM2, MEGF10, MEIS1, MEIS2, MELK, METRN, METRNL, METTL21C, MFAP4, MFGE8, MGARP, MGME1, MID1, MID1IP1, MIDN, MINDY4B, MKI67, MLC1, MMP14, MMP21, MMP7, MMS22L, MOXD1, MPPED2, MRC2, MSANTD4, MSI1, MSI2, MSMO1, MSMP, MSX2, MT1E, MT1M, MT1X, MT2A, MT3, MTAP, MTFP1, MTMR10, MTMR11, MTSS2, MUC13, MUCL1, MVD, MXD1, MXRA8, MYBL1, MYBL2, MYC, MYEF2, MYH8, MYO10, MYO1E, MYO3A, MYO9B, MYORG, NADK2, NAMPT, NANOGNB, NCAN, NCAPG, NCAPH, NCBP2L, NCCRP1, NDC80, NEDD1, NEDD4, NEDD9, NEIL3, NEK2, NEK6, NEMP1, NES, NEUROD4, NEUROG1, NFATC4, NFIA, NFIL3, NFKB2, NGFR, NHERF1, NHSL1, NINJ1, NKAIN4, NLRP9, NMB, NOG, NOTCH1, NOTCH2, NOTCH3, NOTO, NPAS3, NPNT, NR2E1, NR4A1, NRARP, NSDHL, NSUN7, NUDT4, NUF2, NUMA1, NUSAP1, OASL, ODC1, OLIG1, OLIG2, OSM, OTX1, OXT, P2RY1, P4HA1, PAICS, PALLD, PALS1, PARD3B, PARP14, PARP9, PAX3, PAX6, PAXBP1, PBK, PBXIP1, PCLAF, PDGFC, PDGFRB, PDIA6, PDK1, PDLIM3, PDLIM4, PDLIM5, PDPN, PEA15, PER1, PEX12, PEX2, PFKFB3, PGGHG, PGK1, PHF19, PHF21B, PHGDH, PHKA1, PHLDA1, PHLDA3, PIF1, PIGA, PIK3C2A, PIKFYVE, PIM1, PIMREG, PITPNC1, PJA2, PKN3, PLA2G3, PLCD1, PLCE1, PLCG1, PLEKHA4, PLEKHF2, PLEKHH2, PLIN3, PLK4, PLN, PLOD2, PLPP3, PLSCR4, PLTP, PMP22, PNP, PNPLA3, PNRC1, PNRC2, POLA1, POLQ, PON2, POTEG, POU3F2, POU3F3, PPAT, PPIF, PPP1CB, PPP1R3B, PPP1R3D, PPP1R3G, PPP2R1B, PPP2R5A, PRC1, PRDM16, PRDX4, PREX1, PRG4, PRKD3, PRND, PROKR1, PRR11, PRR13, PRR15L, PRSS35, PRTG, PSAT1, PSRC1, PTAR1, PTN, PTP4A1, PTPN13, PTPN14, PTPRZ1, PTTG1, PTTG1IP, PTX3, PXDN, QKI, RAB13, RAB31, RAB5A, RAB5C, RACGAP1, RAD51AP1, RADIL, RADX, RAI14, RALGAPA2, RAMP3, RAP2C, RARRES2, RASA3, RASA4B, RASEF, RASSF8, RBM38, RBM44, RBM7, RBPJ, RBPMS2, RCN1, RCOR1, REEP3, REM2, REPS1, REST, REV3L, RFX4, RFX5, RFXANK, RGCC, RGMA, RGS16, RGS20, RGS6, RHBDF1, RHBDL3, RHBG, RHEB, RHOBTB3, RHOC, RHOQ, RHPN2, RIPK4, RIT1, RNF122, RNF168, RPE65, RRAS, RREB1, RRM2, RRM2B, RSRC2, RTL8B, RUFY4, S100A13, S100A16, S100A2, S100G, S1PR1, SALL3, SAMD4A, SAMD9L, SAP30, SASH1, SC5D, SCARA3, SCD, SCEL, SCNN1A, SDC3, SDCBP, SEC61G, SEL1L3, SEMA5A, SEMA5B, SEPTIN10, SEPTIN9, SERPINA12, SERPINH1, SERTAD1, SERTAD3, SFR1, SFRP1, SFRP2, SGO1, SGO2, SH3BP2, SH3PXD2B, SHB, SHC3, SHCBP1, SHMT2, SHROOM3, SIGLECL1, SIK1, SINHCAF, SIRPG, SIX3, SIX4, SKA1, SKA3, SLC12A4, SLC16A1, SLC16A3, SLC19A2, SLC1A2, SLC1A3, SLC24A5, SLC25A3, SLC26A9, SLC2A1, SLC2A10, SLC2A3, SLC30A1, SLC39A1, SLC3A2, SLC41A1, SLC43A3, SLC4A2, SLC4A7, SLC5A9, SLC71A1, SLC7A11, SLCO1C1, SMARCA1, SMARCC1, SMC4, SMC5, SMO, SMOX, SMURF2, SNCAIP, SOAT1, SOCS1, SOCS3, SORBS1, SOWAHD, SOX1, SOX2, SOX21, SOX3, SOX9, SP5, SPACA1, SPAG9, SPATA6, SPC24, SPC25, SPHK1, SPINT4, SPIRE1, SPO11, SPRED1, SPRY1, SPRY2, SPSB4, SQLE, SQSTM1, SREBF2, SRI, SRP54, STAG2, STARD4, STAT3, STC2, STK17A, STK17B, STK3, STON2, STRA8, STRIT1, STX19, SUCO, SULT1C4, SYDE1, SYNE2, SYPL1, TACC3, TAF7, TAGLN2, TANC1, TARM1, TBL1X, TC2N, TCEAL9, TCF3, TCF7L1, TCF7L2, TCIM, TEAD1, TEAD2, TEAD3, TENT5B, TET1, TFAP2C, TFPI, TFPI2, TFRC, TGFB1I1, TGFB3, TGIF1, TGIF2, TGIF2-RAB5IF, THAP9, THBS2, THSD1, TICRR, TIGIT, TIMP1, TIMP3, TIPARP, TLCD2, TLE1, TMED1, TMED10, TMEM123, TMEM37, TMEM41B, TMEM97, TMT1A, TMT1B, TMX1, TNC, TNFRSF10B, TNFRSF10C, TNFRSF11B, TNFRSF12A, TNFRSF19, TNFRSF1A, TNIP1, TNIP2, TNKS2, TNS1, TOMM20L, TOP1, TOP2A, TP53, TP53BP2, TP53I3, TP53INP1, TPI1, TPM2, TPX2, TRAF1, TRAF6, TRIB1, TRIB2, TRIM21, TRIM22, TRIM47, TRIM5, TRIM50, TRIM9, TRIP10, TROAP, TSC22D2, TSHR, TSKU, TSPAN6, TSPO, TTC22, TTC23, TTK, TTYH1, TUBB2B, TUBB6, TULP1, TULP3, TVP23C, TYMS, UBE2C, UBL4B, USP24, USP3, UST, UTY, VANGL2, VAV3, VCAM1, VCAN, VEGFA, VEGFC, VEPH1, VGLL3, VIL1, VIM, VPS33A, VSX2, WAC, WDR41, WEE1, WFDC1, WNT11, WNT9B, WSB1, WSCD1, WWTR1, XPO1, XRCC2, YAP1, YBX3, YOD1, YTHDC1, ZBTB10, ZBTB33, ZBTB42, ZC3H15, ZEB1, ZFAND6, ZFHX4, ZFP36, ZFP36L1, ZFP41, ZFP92, ZIC1, ZIC2, ZIC3, ZIC5, ZMAT3, ZMIZ1, ZNF143, ZNF217, ZNF219, ZNF395, ZNF423, ZNF433, ZNF442, ZNF572, ZNF584, ZNF621, ZNF703, ZNF705A, ZNF705G, ZNF726, ZNF841, ZNF93, ZNRF3, ZP2

Column: mmc3.xlsx-Table_S3-Unnamed_3
Genes (1055): AADAC, ABHD15, ACAA2, ACACB, ACBD7, ACE2, ACKR2, ACKR3, ACOX2, ACP5, ACSBG1, ACSF2, ACSS1, ACSS3, ACTA2, ACTL8, ADAMTS9, ADAMTSL4, ADGB, ADGRF3, ADGRG1, ADGRV1, ADI1, ADIRF, ADM, ADORA2B, ADRB2, AGT, AGTRAP, AHCYL1, AHCYL2, AHNAK, AK4, ALDH1A1, ALDH1L1, ALDH2, ALDH6A1, ALDH7A1, ALDH9A1, ALDOA, ALOX12, ALYREF, AMHR2, AMOT, AMZ2, ANAPC11, ANGPTL3, ANGPTL4, ANGPTL8, ANKFN1, ANKRD2, ANKRD22, ANKRD37, ANP32E, ANXA5, AOC1, APCDD1, APLNR, APOBEC2, APOC1, APOE, APOL6, APOO, AQP4, ARHGAP31, ARHGEF26, ARHGEF4, ARSJ, ART4, ASCL3, ASPH, ATF7, ATF7-NPFF, ATOH8, ATP13A4, ATP13A5, ATP1A2, ATP1A4, ATP1B2, ATP5F1E, ATP5MC3, ATP5ME, ATP5MF, AWAT1, AXL, B2M, BAIAP2L1, BAMBI, BBOX1, BCAM, BCAN, BCL2L10, BCL2L12, BDH2, BEND7, BHLHE40, BHLHE41, BHMT, BMP7, BMPR1B, BNIP3, BOC, BORCS7, BPIFA2, BTBD17, BTF3, C10orf105, C14orf119, C17orf114, C19orf53, C1GALT1C1, C1QA, C1QB, C1QC, C1R, C20orf144, C22orf31, C3orf22, C5AR2, C7orf57, C8orf82, C9orf153, CA1, CA12, CA2, CALR, CAPN9, CARTPT, CASKIN2, CASP7, CASQ1, CASTOR1, CATSPERH, CBLN3, CBR1, CCDC160, CCDC172, CCDC190, CCDC8, CCDC80, CCDC87, CCN1, CCR7, CD160, CD302, CD38, CD44, CD59, CD63, CD79A, CD81, CD9, CD99, CDC14A, CDCP2, CDH20, CDHR5, CDK2, CDK2AP1, CDK2AP2, CDKN2B, CEBPB, CEBPD, CEBPE, CELA2B, CENPX, CEP152, CERS1, CFAP126, CFAP276, CFAP47, CGRRF1, CHAD, CHAT, CHCHD10, CHCHD2, CHI3L1, CHMP2A, CHMP4A, CHRDL1, CHST14, CHST4, CHST7, CHURC1, CIB1, CIBAR2, CIMAP3, CIMIP2C, CIMIP6, CKB, CKS1B, CLCC1, CLDN10, CLDN3, CLDN7, CLEC18B, CLEC5A, CLMB, CLN5, CLTRN, CLU, CNFN, CNGA3, CNGA4, CNN3, CNTFR, COL27A1, COMMD3, COMMD3-BMI1, COMP, COPS9, COX20, COX5B, COX6A1, COX6B1, COX7B, COX7C, COX8A, COXFA4, CPE, CPT1A, CRB2, CRYAB, CRYGN, CRYZ, CSF1, CSPG5, CSRNP1, CSRP1, CST3, CSTA, CSTB, CTDSP1, CTF1, CTXND1, CXCL10, CXCL2, CXCL3, CXCL5, CYP4F11, DAD1, DBI, DBX2, DCAF12L1, DCXR, DDIT3, DDIT4, DECR1, DEFB119, DGAT2L6, DGKG, DHRS3, DHRS7, DIAPH3, DIO2, DIO3, DIPK1C, DNAAF19, DNAH11, DNAJB4, DNASE2, DQX1, DRC10, DTHD1, DUOX2, DYNLL1, DYNLRB2, EAF2, EDDM13, EDNRB, EEF1A1, EGLN3, EIF1, ELMO3, ELOVL3, EMC7, EMX2, ENDOU, ENHO, ENKUR, ENO1, ENTPD2, ENTREP1, EPCIP, EPHA2, EPHB4, EPHX1, ERAP2, ERBB2, ERV3-1, ESM1, ETFB, ETNPPL, ETV1, EVA1A, EVC, EVC2, EYA2, EZR, F2R, F3, FABP7, FAM107A, FAM151A, FAM162A, FAM167A, FAM181B, FAM184A, FAM240C, FAM25A, FAM47E, FAM86B2, FAM9C, FAS, FBLN2, FBXL7, FBXO2, FBXO39, FEM1C, FERMT2, FGF11, FGF2, FGFBP2, FGFR3, FGFRL1, FGL1, FIBIN, FICD, FJX1, FKBP10, FKBP2, FLG, FMO1, FOLR2, FOS, FOXH1, FOXJ1, FOXP3, FSIP2, FSTL1, FTH1, FTL, FUNDC1, FXYD1, FXYD3, FZD1, FZD2, FZD7, FZD8, GABARAP, GABARAPL2, GABRG1, GADD45B, GAGE10, GALR3, GAPDH, GAS2L1, GASK1A, GCSH, GDPD2, GEM, GFAP, GHRL, GJA1, GJB2, GJB6, GJC3, GLI2, GLI3, GLIPR1L1, GLIS3, GLP1R, GLUD1, GLUD2, GLUL, GMNN, GNA14, GNG10, GNG5, GOLIM4, GORASP1, GP1BA, GPAM, GPC4, GPC5, GPKOW, GPM6A, GPM6B, GPR108, GPR146, GPR171, GPR18, GPR37L1, GPRC5B, GPRC6A, GPT, GRAMD1C, GRAMD2B, GRIN2C, GRIN3B, GRTP1, GSTM2, GSTM3, GSTM5, GSTP1, GTF3C6, H3-3B, H3-5, HAAO, HAPLN3, HAUS3, HBA2, HBB, HDDC3, HEBP2, HEPACAM, HEPH, HEPN1, HES1, HES4, HES5, HEY1, HIF3A, HIGD1C, HIGD2B, HILPDA, HKDC1, HMG20B, HMGB2, HMGN2, HMSD, HNF4G, HOPX, HPR, HS3ST3A1, HSBP1L1, HSD17B10, HSD17B6, HSD3B7, HSDL2, HSP90B1, HSPA2, HSPA5, HSPA8, HSPB1, HSPE1, HTR2B, HTR3E, HTRA1, ID1, ID2, ID3, ID4, IFI27L2, IFIT1, IFIT2, IFITM3, IFT70A, IFT70B, IGFBP5, IGSF1, IGSF10, IL12A, IL17D, IL17RC, IL22RA2, IL33, IL6ST, ILDR1, ILK, IMPA2, INHBB, INPPL1, INSL3, INTU, IRAG1, IRF7, ISCA2, ITGA6, ITGA7, ITGB4, ITM2B, ITM2C, IZUMO4, JUN, JUNB, KANK1, KCNE4, KCNJ10, KCNJ16, KCTD14, KCTD6, KHNYN, KIF24, KLF1, KLF15, KLHL21, KLHL30, KLRF2, KRT10, KRT5, KRTAP5-1, LAMA1, LAMB2, LAMB4, LAMP1, LAPTM4A, LARP7, LDHA, LDHB, LDHD, LEFTY2, LFNG, LGALS1, LGALS3, LGALS3BP, LGI1, LGR6, LHX2, LIFR, LIM2, LIPT2, LIX1, LMO2, LPAR4, LPIN3, LRIG1, LRP10, LRP2BP, LRP4, LRRC19, LRRC3B, LRRC46, LRRC51, LRRC8A, LUM, LYN, LYVE1, MAB21L1, MAFA, MAOA, MAP7D3, MARVELD3, MASP1, MBOAT4, MC3R, MCL1, MDK, MERTK, METRN, METRNL, METTL27, MFAP3L, MFGE8, MGAM, MGAM2, MIXL1, MKNK2, MLC1, MMP14, MOGAT2, MORN2, MR1, MRFAP1, MRGPRF, MRO, MROH6, MRPL40, MRPL51, MSANTD4, MSI2, MSX1, MSX2, MT1A, MT1E, MT1F, MT1G, MT1H, MT1M, MT1X, MT2A, MT3, MTAP, MTFP1, MTSS2, MTTP, MXD4, MXRA8, MYBPC1, MYF6, MYL10, MYL12A, MYL3, MYO10, MYORG, MYOZ1, NANOS2, NDP, NDRG2, NDUFA1, NDUFA11, NDUFA13, NDUFA6, NDUFB3, NDUFB4, NDUFB5, NDUFC1, NDUFC2, NEDD8, NEK8, NEURL2, NFE2, NFKB2, NHERF1, NHSL1, NKAIN4, NMI, NOG, NOTCH2, NPC2, NPL, NPNT, NPR1, NQO1, NR2E1, NRARP, NT5C, NT5E, NTSR2, NUDT8, NUF2, NUP210L, NUPR1, NXPE1, NXPE2, NXT2, OAF, OGFRL1, OLAH, OOEP, ORAI3, OSGIN2, OST4, OTOS, OTX1, OXER1, P2RY1, P2RY14, PAPLN, PAQR8, PARD3B, PARK7, PATE4, PAX6, PBXIP1, PCBD1, PDCD1LG2, PDGFRB, PDIA4, PDK4, PDLIM2, PDLIM3, PDLIM5, PEX11A, PEX12, PEX2, PGAM4, PGCKA1, PHF21B, PHGDH, PHKA1, PHOSPHO2, PHYHD1, PI16, PIEZO1, PIGO, PIH1D2, PIK3IP1, PLA2G4D, PLA2G5, PLAAT4, PLCD1, PLCD4, PLCG1, PLIN1, PLIN2, PLIN4, PLIN5, PLN, PLOD2, PLP2, PLPP3, PLSCR4, PLTP, PLXNB3, PMM1, PMP2, PMP22, PNRC1, PNRC2, POLE2, POLR2J, POLR2L, POMC, PON1, PON2, POU2AF3, PPDPF, PPIB, PPIC, PPP1R1B, PPP1R3C, PPP1R3D, PPP1R3G, PRDM16, PRDX1, PRDX6, PRELID3B, PREX2, PRH2, PRODH, PRR13, PRRX1, PRSS35, PRXL2A, PSAT1, PSD2, PSENEN, PSMD9, PSME1, PTAR1, PTCRA, PTGR2, PTK6, PTN, PTPRZ1, PTTG1IP, PYCARD, PYGL, PYGM, RAB13, RAB34, RAB42, RAB4A, RAB5IF, RAMP1, RAMP3, RANBP3L, RAPSN, RASD1, RASL10A, RASL12, RASSF4, RBM43, RBP2, RCN1, RENBP, RESP18, REST, RFX4, RFXANK, RGCC, RGR, RGS20, RGS9BP, RHBDF1, RHBDL3, RHO, RHOB, RHOBTB3, RHOJ, RIDA, RLBP1, RNASE6, RNASEK, RNASEL, RNF113B, RNF135, RNF181, RNF183, RNF31, RNF6, ROBO3, ROM1, RPL17-C18orf32, RPS14, RREB1, RRS1, RS1, RTEL1, S100A1, S100A13, S100A16, S100B, S1PR1, SALL2, SALL3, SAMD15, SAMD9L, SAP18, SAP30, SAT1, SBK2, SCARA3, SCG3, SCIN, SCRG1, SDC2, SDF2L1, SDS, SDSL, SECTM1, SELENBP1, SELENOP, SELENOS, SERF2, SERP1, SERPINA1, SERPINB5, SERPINE2, SERPINI2, SFRP2, SFXN5, SH2D4A, SH3BGRL3, SHOC1, SHROOM3, SIX5, SKIDA1, SLAMF7, SLC10A6, SLC12A4, SLC14A1, SLC15A2, SLC15A5, SLC16A9, SLC1A2, SLC1A3, SLC23A3, SLC25A18, SLC25A48, SLC25A5, SLC26A3, SLC2A10, SLC2A4RG, SLC30A1, SLC30A2, SLC34A2, SLC39A12, SLC3A2, SLC44A3, SLC4A4, SLC51B, SLC5A12, SLC6A11, SLC7A10, SLC7A11, SLC9A3, SLCO1C1, SLITRK2, SMAD9, SMIM10, SMIM26, SMIM30, SMIM7, SMO, SMOX, SNAPIN, SNTA1, SNX33, SOCS1, SOD1, SOD3, SOX2, SOX21, SOX3, SOX9, SP110, SP5, SPACA5, SPACDR, SPAM1, SPARC, SPARCL1, SPATA4, SPATC1, SPI1, SPINK14, SPMAP2, SPR, SPRR2B, SPRY2, SPSB2, SQSTM1, SRI, SRP14, SRP9, SRPX2, SSPN, SSR3, SSR4, STK17A, STK17B, STK33, STON2, STOX1, SULT1C4, SUSD2, SYCE3, SYCP3, SYDE1, SYPL1, SYPL2, SYTL4, TAF7, TAFA3, TAPBPL, TAS2R5, TCIM, TCL1A, TCP10L, TDRD15, TEAD3, TFAP2C, TGFB2, THAP5, THAP9, THSD1, THYN1, TIGD6, TIMM44, TIMP1, TIMP3, TLCD1, TLCD4, TLR3, TMBIM6, TMC1, TMED5, TMEM100, TMEM119, TMEM150A, TMEM185B, TMEM205, TMEM207, TMEM215, TMEM229A, TMEM238L, TMEM256, TMEM47, TMEM54, TMPRSS5, TMT1A, TMT1B, TMX1, TNC, TNFRSF11B, TNFRSF1A, TNIP2, TNMD, TNNI1, TNNT3, TOB1, TOB2, TOMM7, TP53BP2, TPI1, TPP1, TPPP2, TPRX2, TPT1, TRADD, TRAPPC5, TREM2, TREX1, TRIB1, TRIM29, TRIM47, TRIM50, TRIP10, TRIP6, TSC22D4, TSHR, TSKU, TSLP, TSPAN12, TSPAN6, TSTD1, TTC29, TTC38, TTLL4, TTLL6, TTPA, TTR, TTYH1, TTYH2, TUBA3D, TUBB1, TVP23C, TXNDC5, UAP1L1, UBASH3A, UBB, UBL5, UCKL1, UCMA, UFC1, UGP2, UGT3A1, UNC13D, UNC5CL, UQCR10, VAMP5, VAV3, VCX3A, VEGFA, VIM, VPREB3, VSIG4, VSIR, VWA3B, WAS, WDR49, WDR83OS, WFIKKN2, WFS1, WIF1, XRCC3, YAE1, YAP1, YIF1A, YOD1, ZC2HC1C, ZC3H12A, ZFHX4, ZFP36, ZFP36L1, ZFP92, ZFYVE21, ZHX3, ZIC2, ZIC4, ZIC5, ZNF20, ZNF334, ZNF404, ZNF442, ZNF559, ZNF576, ZNF585B, ZNF679, ZNF729, ZNF764, ZNF844, ZNRF3
